Paper: PMC9575273
Source: Rummagene, which extracts columns of genes from supplementary tables. Genes are given as human symbols even where the study used another organism, and not in the table's order.

Column: 13059_2022_2787_MOESM2_ESM.xlsx-Table_S6-Table_S6_-_Analysis_of_TF_binding_sites_associated_with_slope_QTL_CpGs
Caption: This distribution was significantly skewed towards loci gaining DNA methylation (Fig. **2**)  Additional file 2: Supplementary tables Table S1-7
Genes (107): ARNT, ATF2, ATF7, BACH1, BATF, BCL11A, BCL3, BHLHE40, BRCA1, CBFB, CEBPB, CHD1, CHD4, CREM, CTCF, CUX1, DPF2, E2F4, E2F8, E4F1, EBF1, EED, EGR1, ELF1, ELK1, ESRRA, ETS1, ETV6, FOXK2, GABPA, GATAD2B, HCFC1, HSF1, IKZF1, IKZF2, IRF3, IRF4, IRF5, JUNB, JUND, KLF5, MAFK, MAX, MEF2A, MEF2B, MEF2C, MLLT1, MTA2, MTA3, MXI1, MYB, NBN, NFATC1, NFATC3, NFE2, NFIC, NFXL1, NFYA, NFYB, NR2C2, NRF1, PAX5, PAX8, PBX3, PKNOX1, RAD51, RB1, RBBP5, RCOR1, RELB, REST, RFX5, RUNX3, RXRA, SIX5, SKIL, SMAD1, SMAD5, SMARCA5, SRF, STAT1, STAT3, STAT5A, SUPT20H, TAF1, TBL1XR1, TBP, TBX21, TCF12, TCF7, TF, TRIM22, UBTF, USF2, WRNIP1, YY1, ZBED1, ZBTB33, ZBTB40, ZNF143, ZNF207, ZNF217, ZNF384, ZNF592, ZNF687, ZSCAN29, ZZZ3

Column: 13059_2022_2787_MOESM2_ESM.xlsx-Table_S7-Table_S7_-_Analysis_of_TF_binding_sites_associated_with_slope_QTL_SNPs
Caption: This distribution was significantly skewed towards loci gaining DNA methylation (Fig. **2**)  Additional file 2: Supplementary tables Table S1-7
Genes (105): ARNT, ATF2, ATF7, BACH1, BATF, BCL11A, BCL3, BHLHE40, BRCA1, CBFB, CEBPB, CHD1, CHD4, CREM, CTCF, CUX1, DPF2, E2F4, E2F8, E4F1, EBF1, EGR1, ELF1, ELK1, ESRRA, ETS1, ETV6, FOXK2, GABPA, GATAD2B, HCFC1, HSF1, IKZF1, IKZF2, IRF3, IRF4, IRF5, JUNB, JUND, KLF5, MAFK, MAX, MEF2A, MEF2B, MEF2C, MLLT1, MTA2, MTA3, MXI1, MYB, NBN, NFATC1, NFATC3, NFE2, NFIC, NFXL1, NFYA, NFYB, NR2C2, NRF1, PAX5, PAX8, PBX3, PKNOX1, RAD51, RB1, RBBP5, RCOR1, RELB, REST, RFX5, RUNX3, RXRA, SIX5, SKIL, SMAD1, SMAD5, SMARCA5, SRF, STAT1, STAT3, STAT5A, TAF1, TBL1XR1, TBP, TBX21, TCF12, TCF7, TF, TRIM22, UBTF, USF2, WRNIP1, YY1, ZBED1, ZBTB33, ZBTB40, ZNF143, ZNF207, ZNF217, ZNF384, ZNF592, ZNF687, ZSCAN29, ZZZ3
